Paper: PMC5520188
Source: Rummagene, which extracts columns of genes from supplementary tables. Genes are given as human symbols even where the study used another organism, and not in the table's order.

Column: aps20172a.nxml--Target_gene
Caption: of gene editing is not affected by the behavior of the vector in vivo (**Table 2**)  In vitro and in vivo gene-editing studies in non-clinical developmentCXCR4HBV S, XMSRB1ICP0RUNX2HIV long terminal repeatsCCR5HBBDMDMIR137OTCF9G6PaseCFTRASXL1p17RhoGGTA1, CMAHACVR1FMR1PD-1EPHA1AAVS1 locusARCOL7A1F8PKLRNOX2E6, E7E7HBV genomeHMGB1EGFPCdh23Factor VIIIFANCCPSIP1Fah
Genes (23): ACVR1, AR, ASXL1, CCR5, CFTR, COL7A1, CXCR4, CYBB, DMD, EPHA1, F8, F9, FANCC, FMR1, G6PC1, HBB, HMGB1, MSRB1, OTC, PKLR, PSIP1, RHOD, RUNX2
